Paper: PMC7457780
Gene lists read by software from the paper's tables and supplementary files (Rummagene). Names were converted to human gene symbols, whatever the organism studied; row order is not kept.

Column: 12864_2020_7020_MOESM1_ESM.docx-0-Cyc
Caption: generations of selection, the N and D populations were highly divergent (Fig. 1b, Table **S1**)  Additional file 1: Figure S1. Correlation between ND ratios of fathers and sons (n = 26 pairs). Figure S2. Selection population ND ratios after 5 months of selection relaxation. Distribution of ND ratios of males from the diurnal (D), nocturnal (N) and control (C) populations after 5 months (~ 15 generation) of selection relaxation. Average ND ± stdev values are reported for each line. The ND ratio of the N population was significantly different from both that of the control and D populations (Kolmogorov-Smirnov (KS) t-test for N vs C D = 0.56, p < 0.001, N vs D D = 0.68, p < 0.001). The ND ratios of the D and C populations were not significantly different (KS, D = 0.23, p = NS). Figure S3. Locomotor behaviour and sleep of the selection lines in LD conditions. A. LD acrophase angles of morning (MP) and evening (EP) peaks of activity for N (black circles, n = 230), D (red circles, n = 160) and C (blue triangles, n = 57) populations. Lines represent mean vectors±95%CI. One hour corresponds to a 15° angle. ZT0 and ZT12 are represented by 0° and 180° angles, respectively. The MP of N flies (n = 230) was significantly advanced, compared to that of both C (n = 57) and D (n = 160) flies, as tested by ANOVA (F2,444:163.87, p < 0.0001). The EP of N flies (n = 264) was significantly delayed, as compared to C (n = 82) and D (n = 170) flies; (F2,513:73.77, p < 0.0001). B. Total sleep, bins per hour shown for N (black, n = 304), D (red, n = 171) and C (blue, n = 100) populations. Data points correspond to averages ± SEM. The white/grey boxes represent day/night, respectively. N flies slept more during the day (n = 297) than did D (n = 166) and C (n = 96) flies (F11,2224 = 71.02, p < 0.0001). D flies slept more that did C and N flies during the night (F11,2232:93.45, p < 0.0001). There is no significant difference between N and C (TuskeyHSD, p = 0.08, NS) flies in terms of night sleep. C. The median locomotor activity per 30 min bin (±SEM) is shows for D (red), N (black) and C (blue) flies during the last day in a LD 12:12 cycle and the first 5 days in constant conditions (DD conditions, 25 °C). For each profile, the number of flies is depicted. Figure S4. ND ratios and sleep of isogenic strains. A. Distribution of ND ratios for males of the diurnal (D*), nocturnal (N*) and control (C*) isogenic lines. Average ND ± SD is reported for each line (note different X-axis scale). B. Total sleep bins per hour over time for N* (black, n = 70), D* (red, n = 170) and the C* (blue, n = 130) isogenic lines. Data points reflect averages ± SEM. The white/grey boxes represent day/night, respectively. Figure S5. Circadian behaviour of isogenic strains (N*, D* and C*). A. Boxplots of free-running periods of the N* (n = 64), C* (n = 124) and D* (n = 157) isogenic lines. Solid lines represent median periods, the bottom and upper ends of the box correspond to the upper and lower quart [...]
Genes (8): C12orf57, C2, C3, C4A, C5, C6, C7, C9
